Paper: PMC7043141
Source: Rummagene, which extracts columns of genes from supplementary tables. Genes are given as human symbols even where the study used another organism, and not in the table's order.

Column: fmicb-11-00119.nxml--Official_gene_symbol
Caption: the host tissue pH-regulation mechanisms, cellular transport and metabolism, barrier function, and inflammation pathways (**Table 3**)  Relative transcript (ΔΔCq) abundance for all gene targets based on effect of additive supplementationpH RegulationAE2ATP1A1DRANHE1NHE2NHE3PAT1Nutrient transport/cellular metabolismBDH1BDH2HMGCS1HMGCS2MCT1MCT2MCT4InflammationCD14IL10IL1βIL6INFγMyD88NFκBTLR4TNFαBarrier functionCDSNCLDN1CLDN2CLDN4CLDN7DSG1OCLNZO1
Genes (16): BDH1, CD14, CLDN1, CLDN4, DSG1, HMGCS1, IL10, IL1B, IL6, SLC16A1, SLC16A3, SLC26A3, SLC9A1, TJP1, TLR4, TNF

Column: fmicb-11-00119.nxml--Unnamed_0
Genes (21): ATP1A1, BDH1, BDH2, CD14, CDSN, CLDN1, CLDN2, CLDN4, CLDN7, DSG1, HMGCS1, HMGCS2, IL10, IL6, OCLN, SLC16A7, SLC26A3, SLC9A1, SLC9A2, SLC9A3, TLR4
